Source: Rummagene, which extracts columns of genes from supplementary tables. Genes are given as human symbols even where the study used another organism, and not in the table's order.

Genes (6): CCR2, CXCR2, CXCR4, IL6R, LIFR, MET
Column: cancers-15-01899.nxml--Receptor
Caption: to the cell surface receptors of nearby cells and trigger downstream molecular signaling pathways (**Table 1**)  Signaling molecules and growth factors secreted by CAFs into the TMETGF-βR type I and IIIL-6RCXCR1/2CCR-2c-MetLIFRCXCR4CXCR2FGFR, FGFR2, and FGFR9CCR1, CCR3, and CCR5IL-11R

Paper: PMC10047485
